Source: Rummagene, which extracts columns of genes from supplementary tables. Genes are given as human symbols even where the study used another organism, and not in the table's order.

Genes (6): IL6, ACAN, COL2A1, NGF, MMP13, ADAMTS5
Column: main.nxml-Table_1-Gene

Paper: PMC11628851
